Gene lists read by software from the paper's tables and supplementary files (Rummagene). Names were converted to human gene symbols, whatever the organism studied; row order is not kept.

Genes (21): C11orf87, CCT8L2, CD84, CTSC, DOK5, ESR1, FCRL1, GPR137B, LCE3A, MMP16, MOS, NANOS1, NOP56, OR5W2, PEG3, PRMT8, RND2, SLC1A6, ZFP36L2, ZIC2, ZIM2
Column: 13148_2019_Article_736.nxml--Gene_symbol
Caption: 20 candidates for confirmatory analyses based on immunohistochemistry (IHC), as further described below (Table **3**)  Top 20 ranked candidate CpG probes and associated genesCCT8L2NOP56FCRL1OR5W2ZFP36L2PRMT8SLC1A6DOK5MMP16ESR1ZIC2GPR137BNANOS1LCE3AC11orf87PEG3ZIM2CTSCCD84MOSRND2

Genes (470): ABCA8, ABCB1, ABCB4, ABLIM2, ADCY8, ADCYAP1, AFAP1, AGAP1, AGPAT2, AHI1, AJAP1, ALDH1A3, ALG10, AMPH, ANKK1, ANKRD20A1, ANO1, AOPEP, APP, ARHGAP26, ARHGAP39, ARHGEF16, ARRDC4, ASCL2, ATP10A, ATP13A5, B3GALT6, B3GNT7, BARHL1, BHLHE40, BMP4, BTG2, C11orf87, C1orf174, C3orf80, CA8, CACNA1E, CACNG3, CACNG6, CACNG8, CADM2, CAMK1G, CASP12, CBX2, CCDC6, CCDC92, CCL7, CCND2, CCT2, CCT8L2, CD1C, CD1D, CD1E, CD5L, CD84, CDC25C, CDH10, CDH26, CDH4, CDKN3, CDS2, CEBPD, CELF2, CHIT1, CLSTN2, CLYBL, CNGB3, CNIH3, CNTNAP4, COCH, COL6A3, COMMD8, COPS8, CPT1C, CRADD, CSMD1, CTNND2, CTSC, DAD1, DAPK3, DAW1, DBX1, DCC, DCDC1, DDI1, DEFB119, DGAT1, DHX8, DMRT2, DMRTA2, DNAH10, DNAH14, DNAJB6, DNASE2, DOK5, DPP10, DPRX, DRD2, DUSP22, DUSP26, DUSP5, DUSP8, DYNAP, DYNC2H1, EFR3A, EIF3A, EN1, ENGASE, ENPP7, EPB41L3, ERBB4, ERCC4, ESR1, ETAA1, ETV1, ETV4, EXOC6, EYA1, EYA4, FAM171B, FAM20C, FANCC, FAT3, FAT4, FBXO31, FBXW8, FCRL1, FDCSP, FGF12, FGF3, FGFBP3, FLRT2, FOLH1, FOXA2, FOXD4L6, FOXF1, FOXL1, FOXP4, FRMD8, FRS2, GABRB1, GABRB2, GABRB3, GALC, GALNT12, GALNT9, GBE1, GBX2, GDNF, GET4, GFRA1, GFRAL, GLT1D1, GMDS, GNAS, GNAZ, GPR137B, GPR37, GRAMD1B, GRIN2A, GRP, GSE1, HAAO, HAS2, HES4, HHEX, HHLA1, HLA-F, HLA-G, HM13, HMCN1, HMGCLL1, HOXC12, HOXC8, HOXD1, HOXD10, HOXD11, HOXD4, HTATIP2, HTR2B, IFNA2, IFNA8, IFNGR1, IGSF10, IL16, IL9, IMMP2L, IRF4, IRF8, IRX1, KAZN, KCNB2, KCNJ3, KCNQ3, KCTD3, KDM3B, KDM4B, KIAA0513, KIF2B, KLF6, KLHL1, KPLCE, KPRP, LAMC2, LCE3A, LCE4A, LDLRAD4, LECT2, LILRA1, LILRA2, LRRN3, MAP2K5, MARCO, MAST1, MAT2B, MC3R, MCTP2, MDFI, MDGA2, MEF2C, MEIS1, MME, MMP16, MNX1, MON1B, MOS, MPPED2, MR1, MSC, MTNR1B, MYB, MYL7, MYLK4, MYOD1, MYOG, MYT1, MYT1L, NANOS1, NAPG, NAV2, NCOR2, NECAB1, NELL1, NFE2L3, NFIB, NKD2, NKX2-2, NKX2-8, NKX3-2, NLRP11, NLRP12, NLRP13, NLRP4, NLRP5, NMNAT2, NMRK2, NOP56, NPVF, NR2F2, NR3C1, NRF1, NRG1, NTM, NUP155, NXPH1, OIT3, OLIG1, OLIG2, OLIG3, ONECUT1, OPCML, OR10A6, OR10J5, OR10T2, OR12D2, OR4C13, OR4E2, OR52E4, OR52N1, OR56A3, OR5D18, OR5P3, OR5W2, OR6X1, OR8B12, OTOS, OXCT1, OXR1, PAPOLA, PAX1, PAX7, PAX9, PCCA, PDGFA, PDGFD, PEG3, PEX10, PHF12, PHRF1, PHTF2, PIEZO2, PITRM1, PLA2G12B, PLAAT1, PLCXD3, PLEKHD1, PLEKHN1, PLIN3, PLTP, PLXNA2, POFUT3, POGK, POP4, POU3F1, POU3F2, POU3F3, PPFIA4, PPL, PPT2, PRDM16, PRDM2, PRG4, PRKCB, PRKDC, PRMT8, PROKR2, PRRT1, PRSS1, PRSS58, PSAPL1, PTK7, PTP4A3, PXDN, PYDC2, RAB27B, RAB28, RAB2A, RAB38, RAN, RASSF7, RAX, RBAK, RBBP6, RBFOX1, RBFOX3, REG3G, REM1, RER1, RGMA, RGS7BP, RND2, RP1, RPL10L, RRAGC, RSPO4, SCN3B, SCRT1, SCRT2, SCTR, SCYL1, SERPINB13, SERPINB4, SEZ6, SFRP2, SHISA7, SHISA9, SKOR1, SLC10A2, SLC12A7, SLC16A9, SLC1A6, SLC35F1, SLC6A1, SLC6A5, SMARCA2, SMC3, SMC4, SNTB1, SNTG1, SNX32, SOCS2, SPACA4, SPATA19, SPHK2, SPIDR, SPRR2G, SRF, SRXN1, STARD3NL, STXBP6, TAF4, TAS1R2, TBX2, TBX3, TBX4, TBX5, TBX6, TCF21, TEKT1, TENM2, TERF1, TESC, TGM2, TGS1, TKTL2, TLR2, TMEM114, TMEM132C, TMEM132D, TMEM161B, TMEM18, TMEM200C, TMEM229A, TMEM64, TNKS2, TNNI3, TOR1AIP1, TP53TG3B, TRAPPC9, TRIM42, TRPA1, TSHZ2, TSNARE1, TTBK1, UBE2H, UBE2S, UBE3C, UBN1, UCK2, UGT3A2, UNC13C, UNC5A, USH2A, USP7, UTS2R, VAT1, VGLL3, VRK1, VSTM2B, VSX1, VWC2, WIPI2, WNT16, WWC1, XAF1, XKR3, XKR4, XPNPEP1, YPEL3, ZBTB14, ZFP36L2, ZFPM2, ZIC1, ZIC2, ZIC5, ZIK1, ZIM2, ZNF177, ZNF217, ZNF248, ZNF251, ZNF530, ZNF648, ZNF664, ZNF716, ZNF728, ZNF787, ZNF80, ZNF99, ZPLD1
Column: 13148_2019_736_MOESM2_ESM.xlsx-Table_S2-Unnamed_6
Caption: to androgen receptor binding sites (ARBS), using a list of consensus ARBS (n = 816**2**)  Additional file 2: Table S2. Full list of CpG sites contributing to the model

Paper: PMC6805338
